Paper: PMC7494748
Source: Rummagene, which extracts columns of genes from supplementary tables. Genes are given as human symbols even where the study used another organism, and not in the table's order.

Column: fonc-10-01632.nxml--Ligand
Caption: as described previously (34, 35). Two independent primer pairs were used for each target (**Table 3**)  Primer sequences of the targets used in nanoscale chip PCRB7-1B7-2PD-L1PD-L2B7-H2B7-H3B7-H4B7-H5B7-H6B7-H7IFNγTNFαTGFβIL-10IL-2IDOTDOPerforinGranzyme BPD-1OsteopontinGlypican-3
Genes (7): VTCN1, CD276, HHLA2, CD80, CD86, ICOSLG, NCR3LG1

Column: fonc-10-01632.nxml--Receptor
Genes (5): NCR3, TMIGD2, CTLA4, ICOS, CD28

Column: fonc-10-01632.nxml--Target
Genes (12): NCR3LG1, CD86, IL10, VTCN1, HHLA2, IL2, CD80, IDO1, PDCD1LG2, CD274, ICOSLG, CD276
